Paper: PMC10018882
Source: Rummagene, which extracts columns of genes from supplementary tables. Genes are given as human symbols even where the study used another organism, and not in the table's order.

Column: 12885_2023_Article_10726.nxml--Gene_Symbol
Caption: the ER-negative group. Significant correlations were observed for phospholipase A2 group IIE (PLA2G2E, Table **3**)  Gene expression positively correlated to Lactobacillus abundance and negatively correlated to Bacteroides abundance in ER-negative tumor tissues (r > 0.7 and p < 0.05)IL5RAVN1R66PKRTAP10-2CCDC34C1orf68BRD1TRGVBOGFOD2PRCCTBL2ANAPC4SIRPDPLA2G2EMALLERC1PYCR1CGB1KRTAP5-8HIST2H2BECRKLCCND1CDC42LTBRHIST2H2BFSHC1
Genes (19): LTBR, IL5RA, SHC1, PYCR1, H2BC18, CDC42, CCDC34, MALL, ERC1, KRTAP5-8, ANAPC4, SIRPD, BRD1, KPLCE, TBL2, CGB1, KRTAP10-2, PRCC, OGFOD2
